Paper: PMC12163739
Gene lists read by software from the paper's tables and supplementary files (Rummagene). Names were converted to human gene symbols, whatever the organism studied; row order is not kept.

Column: BLOOD_BLD-2024-025355-mmc1.pdf-7-FOXP1
Genes (37): CABLES1 UNC93B1 PAG1 FKBP11 ARHGAP25 SEMA4A HTR3A LACC1 SLC39A10 AURKA CD38 MYO1E PLXNB2 MYBL1 CSNK1E RCBTB2 SPTBN1 DIP2C MLKL MAP3K7CL PDCD4 NDRG1 EPSTI1 GCNT1 IDH1 MEF2C CD47 RAPGEF1 COA1 BPTF YARS1 S1PR1 KRAS ARHGAP44 PRKRIP1 KCNN3 SH3BP1

Column: BLOOD_BLD-2024-025355-mmc1.pdf-7-FUT8
Genes (14): ELOVL7 CXXC5 SGPP1 ERP44 NCALD PALD1 ARL5B CD83 VASH2 IL10 SHLD1 NEK6 DOK3 FOXP1

Column: BLOOD_BLD-2024-025355-mmc1.pdf-7-Unnamed_1
Genes (12): RECQL5 BATF SACS LCK MET TET2 SSR3 PTAFR COTL1 ZBTB32 PDE4B LBH

Column: BLOOD_BLD-2024-025355-mmc1.pdf-9-HUGO
Genes (35): BCL2 H1-2 ZFP36L1 CCND3 CD58 IRF4 TP53 HLA-B CD79B BCL6 CREBBP BTG2 CDKN2A BTG1 BCL11A SOCS1 ACTB KMT2D MYD88 PRDM1 H1-4 SGK1 TNFRSF14 PIM1 HLA-A CARD11 KLHL14 KLHL6 EZH2 TMSB4X GNA13 B2M TBL1XR1 MEF2B TNFAIP3

Column: BLOOD_BLD-2024-025355-mmc1.pdf-10-CD70
Genes (41): EBF1 ARID1B ZC3H12A PDE4DIP FOXO1 DUSP2 BCL10 ETS1 ATR ETV6 ARID1A DDX3X POU2F2 EP300 CD274 XPO1 CIITA GNAI2 STAT3 MCL1 HLA-C KMT2C SETD1B H1-5 SPEN ATM LTB CHST2 BIRC6 H2BC5 CDC50A CD83 UBE2A MYC BRAF FAS IRF8 H2AC17 NFKBIE PAX5 DTX1

Column: BLOOD_BLD-2024-025355-mmc1.pdf-11-IL6
Genes (41): SIN3A NLRP8 POU2AF1 HLA-DMA PIM2 STAT6 EEF1A1 TIPARP H1-3 NAV1 H2BC21 DDX10 H2BC12 HNRNPU RHOA DCAF6 H2AC6 TET2 S1PR2 CBLB MECOM NCOR1 BCL7A INO80 ZNF292 KRAS PTPN6 NFKBIA MET CDC73 MGA SETD5 MARK1 TOX SETD2 BRINP3 BTK H3C2 FOXP1 NOTCH2 RB1

Column: BLOOD_BLD-2024-025355-mmc1.pdf-12-TAF1
Genes (20): WAC ZNF608 RUNX1 PHF6 ZBTB7A UBR5 DNMT3A IKBKB IL16 MAGT1 PIK3CD RAD9A SMARCA4 TLR2 YY1 CHD8 PTPRK ZFAT HRAS SYK

Column: BLOOD_BLD-2024-025355-mmc1.pdf-12-4_64
Genes (21): JUNB PRKCB GRB2 ARID5B MSH6 PTEN CRIP1 ANKRD17 ZFX PRPS1 ZEB2 LYN RARA MSH2 FBXW7 TGFBR2 MYB HVCN1 IKZF3 MAP2K1 MTOR

Column: BLOOD_BLD-2024-025355-mmc1.pdf-13-CD22
Genes (14): CHD1 LIN54 GOLGA5 PIK3R1 NFKB2 DICER1 MAP4K4 COQ7 PPP4R3A SF3B1 HNRNPD JAK3 BTBD3 IGLL5

Column: BLOOD_BLD-2024-025355-mmc1.pdf-13-2_61
Genes (14): KCMF1 JAK1 TCL1A GNAS FUBP1 ZNF423 CASP8 CCL4 CXCR4 NF1 NANOG FUT5 STAT5B RRAGC
